Paper: PMC6024024
Gene lists read by software from the paper's tables and supplementary files (Rummagene). Names were converted to human gene symbols, whatever the organism studied; row order is not kept.

Column: fgene-09-00217.nxml--Gene_symbol; Table_1.DOCX-2-Gene
Caption: Table **6**  Significant SNPs of exon regions in genome-wide association study (GWAS) for CWT and EMA traits in Korean Hanwoo cattleGNG11COL1A2PPARGC1ASEPSECSZCCHC4ANAPC4MYCPRKDCIMPAD1NSMAFTOXYTHDF3DNAJC5BTRIM55CRH
Genes (24): ASPH, BPNT2, C8orf34, CPA6, CYP7A1, CYP7B1, DNAJC5B, FAM184B, KCNIP4, LAP3, LCORL, MTFR1, NCAPG, NSMAF, PDE7A, PREX2, PRKDC, SDCBP, SLIT2, SPIDR, TOX, TRIM55, VXN, XKR4

Column: fgene-09-00217.nxml--Gene
Genes (15): ANAPC4, BPNT2, COL1A2, CRH, DNAJC5B, GNG11, MYC, NSMAF, PPARGC1A, PRKDC, SEPSECS, TOX, TRIM55, YTHDF3, ZCCHC4
